Paper: PMC7076028
Gene lists read by software from the paper's tables and supplementary files (Rummagene). Names were converted to human gene symbols, whatever the organism studied; row order is not kept.

Column: 41598_2020_61888_MOESM5_ESM.xlsx-Sheet1-Unnamed_1; 41598_2020_61888_MOESM5_ESM.xlsx-Sheet1-Unnamed_12
Caption: (URGs) accounted for 37.07% in TA3575 and 42.09% in TA7548 (Table 1, Supplementary Tables S2–**S4**)  Table S4
Genes (6): GPANK1, CLIC1, MSH5, PRB3, C6orf47, BAG6
